Gene lists read by software from the paper's tables and supplementary files (Rummagene). Names were converted to human gene symbols, whatever the organism studied; row order is not kept.

Genes (175): CCL21 MYL6 SAMHD1 RPS6 FTL ATP5F1E RPS8 LGALS1 LYZ TPT1 ADAR UBC RPL29 IFIT1 MT-ND4 RPLP1 MT-CO2 CSTA FLNA HLA-B HSP90AA1 NHERF1 RPS28 REEP5 PPIA COX7C PTMA RPL28 RPL27A S100A6 MYL9 COL1A1 XBP1 TBC1D9 MT-ND3 RPLP0 HSPG2 FBLN1 RPL18A RPLP2 PBX1 CCDC80 RPS11 RPS12 SPINT2 CALML5 RPL10 SCGB2A2 RPS19 RPS3A RPL21 RPL35 S100G RPL18 ACTB MT2A HSPA1A RPS18 NDUFB9 SFRP2 HLA-C RPS3 EIF1 RPL36 VIM TIMP1 H3-3A PSAP RPL38 RPL13A PLAAT4 IFI27 ADIRF RPL13 THBS1 IGFBP4 CCN2 NME2 GATA3 MUC1 SERF2 BGN ABHD2 LGALS3BP RPL12 PPT1 WASHC5 HEBP1 TMSB10 TOB1 COL6A1 RPL3 DCN A2M FKBP4 YWHAZ ISG15 NQO1 TMBIM6 IFI6 FAU CTSD COX6A1 APOD RPL8 C1S AEBP1 KRT18 RPS26 HLA-A RPS29 EEF1G IGFBP7 UQCRB EEF1D CXCL14 SPDEF CCL19 PFN1 IGFBP5 BST2 RPS17 ENG AQP1 RPS15 COL6A2 RPS14 HSP90AB1 S100A11 KRT37 RPSA VWF C1R ACTG1 RPS10 IFT122 CRABP2 RPS27 RNASE1 ZNF703 SCGB1D2 MT-CO1 ACTA2 RPL11 RPL30 NUPR1 ACKR1 APOE SPARCL1 CRIP1 COL1A2 COX6C RPL7A C3 RPL34 RPS9 RPS2 KRT19 MT-CYB STAT1 TPD52 EEF1A1 TAGLN FTH1 SPARC CAVIN1 KRT8 CD24 RPS5 RPL32 FAM234B UQCRQ B2M BAMBI APOC1
Column: pcbi.1013867.s002.csv--Unnamed_0

Genes (49): ACTG1 IGFBP7 EEF1A1 IGFBP4 IGFBP5 CCL19 RPS11 RPS28 B2M RPS2 XBP1 IFI27 RPL13A IFT122 RPL8 CSTA HSP90AA1 COX6C RPL10 PPIA COL1A2 CD24 NUPR1 TIMP1 DCN AQP1 RPL35 COL1A1 C3 FTH1 RPS3 UQCRQ APOE BST2 ISG15 RPL3 RPL36 COL6A2 BAMBI SFRP2 HSP90AB1 KRT19 IFI6 HLA-B RPL13 LGALS1 RPLP1 HLA-A VIM
Column: pcbi.1013867.s003.csv--genes

Paper: PMC12799013
